Paper: PMC11573810
Source: Rummagene, which extracts columns of genes from supplementary tables. Genes are given as human symbols even where the study used another organism, and not in the table's order.

Column: 12602_2023_Article_10137.nxml-Table_1-Gene
Genes (6): GAPDH IFIH1 IFIT1 IRF7 ISG15 MX1
